Paper: PMC8390461 (part 1 of 3)
Gene lists read by software from the paper's tables and supplementary files (Rummagene). Names were converted to human gene symbols, whatever the organism studied; row order is not kept.

Column: 41467_2021_25040_MOESM14_ESM.xlsx-S12a_Dataset1-Upregulated_in_COVID
Caption: comparative analyses of our bulk RNA-seq data against external BAL RNA-seq datasets10,11,23,35 (Supplementary Data **12**)  Supplementary Data 12
Genes (12): CLIC4, PLAU, HIF1A, CCR1, CCL8, MAP3K7, MED1, CEACAM1, IFIT3, QKI, CXCL10, STAT1

Column: 41467_2021_25040_MOESM14_ESM.xlsx-S12c_Dataset2-Symbol
Caption: comparative analyses of our bulk RNA-seq data against external BAL RNA-seq datasets10,11,23,35 (Supplementary Data **12**)  Supplementary Data 12
Genes (183): RPL3, TDRD7, RPS19BP1, EMC10, IPO11, HNRNPA0, FBXL15, ASPHD2, SAMD9, MARK3, GTF2E1, ANKFY1, CENPM, TRIM5, LAMTOR4, ZBTB33, ATF2, GPR68, SLC17A5, REXO4, COA5, GCH1, GMEB1, IFT74, CES1, SPSB3, TAB3, TXN2, CUTA, CDC34, TOB2, MKRN2, GCHFR, UPK1B, EEF1D, TRAPPC5, CEACAM5, HSPA9, MORC3, GEMIN2, TRIM22, TRAFD1, IFIT2, DDX60, DCXR, CLEC11A, LRRCC1, GFER, PARP9, PNKD, TASL, ARL13B, BLZF1, STK11, DNAJB2, TMEM140, DTX3L, TRAPPC8, POLR2F, STAT1, CNFN, ZBTB2, CEACAM6, RIGI, NUDT22, CXCL10, EIF2AK2, DHX9, VCPIP1, ARRDC3, PDLIM5, DDRGK1, NUPR1, IDE, GZMB, PTMS, GFRA2, CCR2, UBXN6, PLTP, IFI44, TMC1, TERF1, FABP4, SMU1, DRAM1, IFIT3, WDR70, PTRH1, FBXO30, TRIM21, C11orf58, RAB8B, APOBR, UBE2L6, TBK1, SLC23A2, NT5C, SAP30, SPPL2A, ABI1, ITFG2, ZNF444, BLVRA, FCHSD2, NT5C2, IFIH1, PGP, PHF11, HIF1A, QKI, CHLSN, ARL6IP4, IFI44L, HERC5, NBR1, XPO1, HAGHL, ETV7, SMTNL1, AIMP1, WDFY1, PIH1D1, TPGS1, BANF1, UPF3A, RSAD2, UEVLD, OR2A5, AVL9, NFE2L3, PARP14, FAM204A, EPSTI1, CCL8, PPAN, TMEM123, ZNF207, PRKDC, PSTPIP2, TBC1D10C, RCBTB1, COMMD4, RNF185, SMCR8, GBP1, SCRIB, SCYL2, ZC3HAV1, P2RY2, IFIT5, CLTA, ZBTB1, PGLS, CMTM7, DUSP3, XRN1, TFEC, ZNF410, FAM91A1, PIK3AP1, CFD, SLC20A1, TMEM255A, GPATCH2, NUDT14, NDUFS6, UBAP2L, OPTN, CDR2, D2HGDH, PUM1, IFI16, USP28, RCN3, SULT1A1, HMGCR, CCR1, TAP1, CHUK, MTHFD2, SIL1, PLEKHF2

Column: 41467_2021_25040_MOESM14_ESM.xlsx-S12e_Dataset3-Symbol
Caption: comparative analyses of our bulk RNA-seq data against external BAL RNA-seq datasets10,11,23,35 (Supplementary Data **12**)  Supplementary Data 12
Genes (48): RIGI, EPSTI1, CCL8, STAT1, ALDH2, DCXR, XPO1, ABHD3, CES1, IFITM3, IFIT2, XRN1, GAA, UNC13D, GBP1, PTOV1, PNPLA2, PTP4A1, CCDC88B, DTX3L, PHF11, ABCG4, CCR1, VPS37C, IFIT3, MNT, HNRNPUL1, RSAD2, IFI44, ITFG2, ANKFY1, CALHM6, CXCL10, TAP1, PSMB9, BRAT1, PARP14, TRIM28, PCM1, IFI44L, BLZF1, IFIH1, ARID5B, IFI16, SAMD9, CYB5R3, POR, TBC1D10C

Column: 41467_2021_25040_MOESM14_ESM.xlsx-S12g_Dataset3-Symbol
Caption: comparative analyses of our bulk RNA-seq data against external BAL RNA-seq datasets10,11,23,35 (Supplementary Data **12**)  Supplementary Data 12
Genes (62): CAP1, EHD1, CNN2, C5AR1, DAB2, GNPTAB, AQP9, EPSTI1, IFI44L, CXCR1, IFI6, PCM1, MAP2K3, ERGIC1, OAS1, PLAUR, JUNB, GNB2, PPP1R15A, DDIT4, TNFAIP3, NFKBIZ, ETS2, IL18RAP, DUSP1, RSAD2, IFI27, RILPL2, GPAT3, PARP12, IL1RN, PTGS2, PFN1, CST7, AREG, PROK2, NR4A3, RETN, G0S2, COTL1, LY6E, OAS3, IFI44, IL1B, BASP1, IL1R2, SERPINB1, MSN, PADI2, PGK1, SIGLEC10, TES, RGS2, CD177, S100A11, SIGLEC1, NUP98, PLP2, ZFP36, LGMN, STAT5B, PNPLA8

Column: 41467_2021_25040_MOESM4_ESM.xlsx-S2a_COVID-ARDS_vs_Other-ARDS-Name
Caption: by comparing TA gene expression between COVID-ARDS and Other-ARDS patients (Fig. 1a, Supplementary Fig. **2**)  Supplementary Data 2
Genes (779): ADGRL3, RGS19, CEP83, GPR132, CERS3, JPH4, HK3, FJX1, OCLN, NKAP, NALF1, DPPA2, SLC20A1, ZNF804A, PDE1C, MOB3A, AGMO, PLPPR2, FCHSD2, GUCY1A2, SIGLEC6, CEPT1, MYO18B, DOT1L, DPEP2, SMIM10, SNAPC1, COLEC12, DHRS7, UROC1, NDUFB1, ATP2A3, PLCXD3, TRPM7, DMRTC1, EIF2S3B, F8, EPHB6, STON1-GTF2A1L, RGS18, TAF8, ZFYVE16, RSPO1, POU6F2, SPSB3, SLC30A8, DEF8, ABHD17A, THBD, ECHDC3, PCDHB9, OR9G1, LGR5, TMEM233, CAT, FURIN, CLIC1, ANGPTL4, HTR5A, RILPL2, SIGLEC12, COTL1, ACSM5, SSBP2, TRAPPC1, EIF4E1B, N4BP2L2, TPI1, GABRG3, HNRNPLL, FABP4, LOXL4, PPP1R15A, RHOXF2B, ARHGDIB, C16orf54, RAB33A, NEFM, CNNM2, MLIP, AP3B2, RALBP1, TWIST1, IDO1, IGSF21, SLC4A3, TLDC2, CPE, PAM, LTB4R, CLEC2D, STK32B, PGLYRP1, ZNF366, ANHX, BMX, CAB39L, PGM1, KSR2, SPC25, ADAM11, NLRP3, BICD2, SERPINB8, FUT9, VPS28, BLK, OR10K1, CDA, ST6GALNAC3, ARF5, GMIP, SKIDA1, ARHGEF40, VXN, CPS1, IGF1R, ACP3, CHST13, GFRA2, SOD3, SERINC5, C9orf78, TDRD10, TMEM120A, ARLN, CACNA1B, SGK1, SELPLG, MDGA2, KCNA4, AIF1L, CNTNAP3, NEFH, RUNX1T1, C11orf96, MAPKAPK2, IL18R1, TWF2, TKT, CD93, KRT74, TTC21A, GJD2, MLX, CSRNP3, BCKDK, COL23A1, HPCAL1, PCDH10, ITGB2, MAP2K3, CNTNAP5, TSEN34, SEC11A, KCNK6, HTR3E, LAMTOR4, TLK1, TPST1, PRR7, LAMC3, MCEMP1, SLC12A5, R3HDM4, CNTNAP3B, OR10H5, PKLR, MLKL, ARHGAP4, EXD1, TENM3, GOLGA6L2, RAB3D, ACAP1, LGI1, WDPCP, PDE7A, PKN1, KCNN2, AOC3, SULT1A1, PRPF8, SLC7A11, PNISR, HOXB13, DUSP2, TSPAN32, EFR3A, ARL5C, CHRM3, C1orf162, CADM3, NCOA2, TRIM63, THBS1, IFIH1, CEBPB, PHC2, CADPS, MRGPRX3, ZBTB16, CT55, TOMM7, RCSD1, MPZL1, ZNF706, GRM4, LDB2, CEBPD, SPATA2L, GAD2, RBP7, SLC26A4, CSF3, PDX1, TBCB, CNTNAP3C, GABRA1, SLITRK3, C10orf90, ZYX, PRKD2, PATL2, TSC1, YPEL3, RCAN1, PSTPIP1, UPP1, STRN4, GRK6, DAAM2, ARHGDIA, SATB1, KPNA5, PENK, PDGFB, UVRAG, IL10, NCF1, LMTK1, CIRSR, CFL1, SATL1, VSIR, GRM3, PADI4, ESRRB, TNFSF15, NFKBIB, PRTG, CXCL12, TSLIG3C, ARID3A, PLPP7, F8A2, CYB5R3, OSCAR, MUC20, PLP2, FBN2, PIK3IP1, OAZ2, DMXL2, BTN3A1, PARP14, FRMD4A, OR2T6, MORC4, ENO3, CCL18, KLF16, SLC38A9, GNPTAB, SCN2B, MAB21L3, MSRA, LIMD2, SAA1, PIM3, PTMS, XKR3, SLC36A4, SPATA31F1, IGSF1, SHISAL2B, FUT7, NMNAT3, LAMTOR5, TDRD12, SPEGNB, SLC25A3, CRISPLD2, RTN3, GMFG, CLEC12B, EEF1D, MYT1, WASHC5, KCNE1, RNPEPL1, JOSD1, SPAG7, STAC, ASTN1, HPGD, KDM6B, BLOC1S6, PIGL, KLF14, KRTAP4-16, CADM2, SETDB2, SGTB, USP10, GABRB2, ARK2C, CEACAM4, AOX1, FCN1, TNNI1, KAT8, CDHR3, MAP1S, ADAP1, MAST1, DUSP22, GPA33, RRN3, TESC, CDR2, ANK1, NPIPB5, SAV1, PRR23C, TSC22D3, NOAZFP, GABRG2, S100A12, ENSA, NR5A2, GGT1, FAM241A, TP53I11, ITGBL1, MLLT1, OR2T33, S1PR4, PAX6, UBXN6, FGFR4, PNPLA3, PITX2, DACH2, KDM4B, DDHD1, ACOT9, SMG1, IRAG1, MAML1, OR4F5, EXTL3, AIF1, OR2A14, GREB1, SLC11A1, TSPAN7, CA4, GPR176, FKBP5, MOBP, SLC6A11, NTRK3, SP140, ZNF467, GUCY2D, KY, ERAP1, FIGN, PNMA8B, MICAL2, C19orf38, LGI2, JDP2, IL22RA2, EFNA3, IL33R, KATNBL1, LSP1, IL1R2, PON1, BAG1, ZNF124, ALDH2, WARS1, TMEM91, ZNF611, DRAP1, DGKD, PAFAH1B2, TMEM169, RPS6KA5, ACTB, DDX60, CDH12, SLC17A7, PAK3, WDR72, ZNF66, SLC16A3, RAB13, FAM9A, MAEA, DTNB, ELAVL3, TBC1D10B, PCBP3, ARHGEF1, SLC40A1, OSM, TRPM1, CLEC4F, NTRK2, SYK, GRID1, COL24A1, PPP1CA, PCDH9, FRMD1, PXK, C5AR2, TXNL4A, G6PC2, TXNDC2, MUC4, THBS2, RAB1B, FMR1, TGS1, GPIHBP1, FOXG1, EPSTI1, CDKN2D, IMPA2, TEK, PLIN3, RETN, EMC4, ARG1, FGF13, TULP1, TMEM45A, CFD, MYO1G, DBNL, MBTPS2, NTNG1, EGR3, GABRA4, CERCAM, FKBP8, PPP1R1B, STXBP2, PCDH15, RGS14, FBXO43, RGL4, TPM4, ADCYAP1, CATSPER1, PYGL, FCGRT, PTRH1, KCNE3, METRNL, ANKHD1, PTPRB, CCND3, BIN2, PLPP4, UNC5D, TAGLN2, SEMA6B, PPP3CA, TBC1D8B, PFKFB2, MFGE8, TBX5, ADAMTS18, PCDH11Y, RXRA, SMOC2, PNPLA2, MAP2K1, SLC23A2, ATP9B, MUC22, RNF144B, MAX, THEMIS2, CYYR1, PIGN, DAB1, GBP5, PGAP6, IL16, CHMP1A, SLC13A1, PPM1F, MARCHF2, NR6A1, B3GNT5, ITPRID1, CHIA, GRB10, GAPDH, AMDHD1, STXBP5L, GUK1, ATOH8, ESCO2, ITPRIP, ALOX15B, NKG7, PNP, PGK1, CHST10, CYLC2, ZNF117, STAT1, SLC17A5, C2CD4A, KBTBD11, MYL6, ARMC12, MYOF, ABCG4, IFITM2, WHAMM, SORT1, SNRNP200, RASGEF1C, COL9A1, DRAM2, KRT79, OR4F17, GNB2, CLN8, CFAP100, COMMD4, PSMF1, PFN1, COL9A2, S100A4, RNF11, CCNJL, IMPDH1, SULT1B1, EGR1, ETNPPL, DHTKD1, NEDD4, EPHA7, ABCA8, SRF, IRGQ, ANKRD30BL, P2RY14, CEMP1, OR7G2, ABTB1, LST1, EIF4A3, IER3, CYBA, KIF3C, HHLA1, MUC16, GMEB2, MMP9, ZNF580, MED10, MAPKAPK3, CORO1A, THOC5, TACC3, PDE10A, DEFB115, PLD5, OST4, CLCN1, NR2F1, ARF1, MTPN, PGLS, MRO, OR2AP1, SCGB3A2, DDIT4, KIAA0319, GARIN4, UQCRC2, PSMA8, ZIC5, RABAC1, SLC44A2, ATP5MG, SYT3, AURKAIP1, AREG, KNG1, MAPK7, WDR64, CHRAC1, GKN1, HTN3, NARF, TSLIG3B, ADRA1A, ICAM3, LCNL1, SIRPB2, ANKRD34A, JPT1, SMAP2, SPRY3, ATOSB, OPN5, PCM1, CECR2, PPP2R2C, FXYD5, PIWIL1, ALDOA, MMP25, PCTP, BRCA2, SOCS3, IQSEC3, CHST1, CAMK2A, MAP2K6, OR2A12, GBGT1, FAM185A, TADA3, SLC13A2, GPC5, SLC15A1, PCSK5, ZC3H11A, YWHAH, RIMKLB, ZFYVE26, DYTN, SGCA, TLNRD1, SLC30A10, S100A11, VPS13D, FSIP2, LTB, KCNK9, ADARB2, ENPEP, CD274, MYADM, NPPC, EID2B, TRIM43B, ACTG1, C11orf58, CFP, OAZ1, GOLGA6L7, FAU, ONECUT1, SIGLEC10, PHF11, TUBA4A, SRRM3, TBPL2, SPSB4, TMEM212, CHRD, HK2, WDTC1, MSN, SYNE3, POU4F2, H2AL3, CNR1, DLGAP3, POTEF, KLHL21, ARPC1B, SPTBN1, GYG1, KLK3, ERBIN, RAB4B, TMIGD3, LRRC4, TRAFD1, PRR14L, GPSM3, KIF5C, FOLR3, SLC22A9, EIF5, KIAA1328, FAM78B, TRIR, SH3BGRL3, TIMM50, MBOAT7, KCNMB4, OLAH, IL6R, REM1, UBE2F, TSPO, SAMD12, NRXN2, NLRP12, PCLAF, CDC14A, RNF44, SCRT2, RSPO3, ASTN2, MAST3, RFLNB, UNC13A, CSNK2A2IP, TBXAS1, NDST4, HMGB2, TBC1D10C, LRFN5, TMEM130, GOLGA8G, IL1RAPL1, WDR13, SYN2, CMTM2, PINK1, RHOG, IL17RA, MYO7B, TRIM33, CYSLTR1, PPM1M, C3orf80, GPR84, CPNE4, SYN1, MMP27, PYCARD, ARRB2, PDGFC, FGF10, DIO2, ABHD12B, KXD1, LDHA, HLA-G, ROM1, DDAH2, PRKACA, GASK1A, RASGRP2, ADM, CD177, PLBD1, H2BW2, ARID3B, SCAND3, CNPPD1

Column: 41467_2021_25040_MOESM4_ESM.xlsx-S2a_COVID-ARDS_vs_Other-ARDS-ENSEMBL_ID
Caption: by comparing TA gene expression between COVID-ARDS and Other-ARDS patients (Fig. 1a, Supplementary Fig. **2**)  Supplementary Data 2
Genes (779): FMR1, BTN3A1, UPP1, MAP1S, PLPP7, RALBP1, MLIP, FAM78B, ATP2A3, SP140, H2AL3, MAB21L3, PON1, GOLGA6L7, IMPA2, MAP2K6, JPH4, IGSF21, CYBA, EGR1, PRR14L, EXTL3, ARLN, GUCY1A2, CORO1A, ABTB1, SGCA, DPPA2, PNPLA3, STRN4, ROM1, ARHGAP4, FRMD1, NCOA2, DPEP2, IFITM2, KCNE1, TPST1, CCND3, RTN3, MYO18B, ZNF804A, SATB1, CYYR1, LOXL4, GPSM3, TDRD10, KCNK6, ARHGDIB, NPIPB5, CYLC2, PLPP4, LCNL1, KSR2, PPP1R15A, GASK1A, HLA-G, SGK1, TNFSF15, FUT9, IL22RA2, NR5A2, FBN2, CDHR3, KRT74, SYT3, EIF2S3B, PLD5, BIN2, CAB39L, ARID3A, NLRP12, TBX5, CMTM2, OPN5, KIAA1328, KIAA0319, BAG1, CEMP1, ALDOA, KRTAP4-16, CSRNP3, SLC23A2, LTB4R, PCSK5, ITGB2, PGLYRP1, RUNX1T1, C16orf54, PHF11, IQSEC3, CLEC12B, ST6GALNAC3, AMDHD1, KNG1, FAM9A, AIF1, CHST10, SPC25, PPP2R2C, MUC22, CNTNAP3, ADM, SAV1, CACNA1B, RHOG, SIRPB2, TMEM233, RRN3, UROC1, C11orf96, TRPM1, TLDC2, MYO7B, PTRH1, TXNL4A, HHLA1, FGFR4, CHIA, CERCAM, FBXO43, NALF1, ATOH8, ARMC12, PAFAH1B2, PSTPIP1, PNISR, PDE7A, KXD1, SLC30A8, DYTN, STAT1, TMEM120A, ACTG1, WDTC1, RILPL2, EEF1D, B3GNT5, SLC6A11, PLPPR2, CPNE4, HK2, BLK, SOD3, MARCHF2, MSRA, ARPC1B, TRAPPC1, UBXN6, PCTP, YWHAH, SNRNP200, ZNF706, UBE2F, POU4F2, PINK1, SLC26A4, SETDB2, DDIT4, C5AR2, CNTNAP3B, RCSD1, NEDD4, MDGA2, TSPAN32, GBP5, PFKFB2, SLC12A5, OR4F5, CSF3, ABCA8, HOXB13, CNPPD1, RXRA, THBD, TESC, TACC3, ADCYAP1, RAB13, CDH12, LST1, TRIM63, C11orf58, TGS1, BICD2, MUC4, ANK1, COL9A2, PRR23C, OR2AP1, CAT, AREG, PDE1C, CDR2, CD177, ANKHD1, TSLIG3B, KBTBD11, BCKDK, POU6F2, WDR13, TADA3, KCNN2, PRKD2, CLIC1, SNAPC1, SLC44A2, GMFG, CLN8, TOMM7, DRAP1, FJX1, COL24A1, TMEM169, CHST1, SLC11A1, HTN3, SULT1B1, SATL1, MUC20, PPP1CA, SLITRK3, TSPO, ZYX, GABRA1, SPSB4, S100A4, SLC13A2, MMP27, MAST3, CECR2, MORC4, MBTPS2, CFP, CFD, PSMF1, PIK3IP1, GBGT1, PIM3, ATP5MG, CERS3, GNPTAB, HPCAL1, CEP83, KLF14, KY, PGAP6, PCDH9, ALOX15B, TAGLN2, SAA1, HPGD, ZC3H11A, PYCARD, LIMD2, PTPRB, DGKD, GOLGA8G, UNC13A, DDHD1, OR7G2, ATP9B, S100A12, ZIC5, ETNPPL, ZFYVE16, SORT1, GPR176, TMEM91, SPSB3, EID2B, CCNJL, POTEF, TXNDC2, TBXAS1, CNR1, MOB3A, KLF16, TDRD12, ESRRB, CEACAM4, TSPAN7, ACAP1, RAB4B, BRCA2, VSIR, TWIST1, MYOF, TRIR, NTRK3, ASTN1, NDST4, PLIN3, TNNI1, THOC5, MAX, ARL5C, OR10K1, ACOT9, CNTNAP5, C10orf90, SEMA6B, FGF10, PCM1, PITX2, GPC5, ENPEP, TAF8, OAZ1, ITPRID1, ARG1, IRAG1, MPZL1, EIF4A3, TUBA4A, DAAM2, SERPINB8, GAD2, CDC14A, ITPRIP, PADI4, MRO, IL1R2, WHAMM, RIN3, TBC1D8B, HTR5A, HK3, NPPC, SGTB, IGF1R, KDM6B, PNP, LGI1, MMP9, HMGB2, GMIP, MAPK7, SLC17A5, STXBP2, TLNRD1, ADRA1A, ZNF580, IER3, RASGEF1C, PLCXD3, REM1, CSNK2A2IP, FOXG1, IL33R, GKN1, PFN1, OAZ2, SULT1A1, KLHL21, SPRY3, WDR64, ATOSB, DAB1, G6PC2, OLAH, P2RY14, NR2F1, RGS14, CPS1, CRISPLD2, MRGPRX3, ENSA, TBC1D10B, IMPDH1, CEBPD, ACTB, TBCB, AIF1L, ARF5, OR2A12, OSCAR, ANKRD30BL, PRPF8, OR10H5, PGM1, PPP1R1B, MYT1, ARHGEF1, SOCS3, NEFH, EFNA3, KATNBL1, LAMC3, IL18R1, H2BW2, FOLR3, GARIN4, PKLR, SPTBN1, FURIN, WASHC5, NKG7, EPHA7, RCAN1, MLKL, SELPLG, ADAMTS18, ABHD17A, EIF4E1B, TRPM7, PHC2, ECHDC3, ZFYVE26, TMEM45A, PRR7, COLEC12, CT55, TSC1, HTR3E, RASGRP2, ARK2C, TIMM50, MLX, JOSD1, CIRSR, PYGL, ABCG4, ARHGDIA, SIGLEC10, SLC36A4, SAMD12, RIMKLB, CFAP100, RPS6KA5, PNPLA2, PATL2, DRAM2, RAB1B, SLC25A3, PIWIL1, LRFN5, UQCRC2, MAPKAPK3, PRTG, PPP3CA, LDHA, LTB, JDP2, KPNA5, TSLIG3C, CHMP1A, CYB5R3, SLC20A1, SERINC5, DUSP22, PGK1, XKR3, TMEM212, MTPN, DLGAP3, CXCL12, AOC3, EPSTI1, MED10, PAX6, WDPCP, GUK1, THBS1, CADM2, PENK, TSEN34, ERBIN, RNF11, CPE, COMMD4, NCF1, OST4, TWF2, GRM4, RGS18, AGMO, RSPO1, RAB33A, DIO2, KAT8, ZNF366, RBP7, R3HDM4, LMTK1, OCLN, ELAVL3, VPS28, RAB3D, PPM1M, N4BP2L2, NKAP, NFKBIB, TPI1, MSN, RGS19, GRK6, TRIM33, RABAC1, UVRAG, NMNAT3, C2CD4A, CAMK2A, MYL6, FKBP8, YPEL3, CNNM2, PCLAF, EMC4, FABP4, ASTN2, FSIP2, CHRM3, GPR84, CADPS, SYK, MYADM, ACSM5, LGR5, METRNL, WDR72, KRT79, ALDH2, SPAG7, ONECUT1, DACH2, LAMTOR4, C1orf162, OR2T6, RHOXF2B, TMEM130, ZNF124, SCN2B, PPM1F, ANHX, ITGBL1, ICAM3, SLC16A3, F8, DEFB115, PRKACA, TPM4, FIGN, CHRD, DMRTC1, PNMA8B, RETN, PLP2, ABHD12B, ERAP1, CEBPB, TKT, COTL1, ANGPTL4, C3orf80, UNC5D, SCAND3, FCGRT, HNRNPLL, OR4F17, MICAL2, AOX1, TBC1D10C, CHRAC1, SLC38A9, MAP2K1, C9orf78, FUT7, GGT1, ADAM11, GMEB2, MAPKAPK2, PARP14, RFLNB, PDX1, CA4, OSM, IFIH1, FAU, PGLS, NDUFB1, NRXN2, GJD2, IRGQ, FKBP5, FGF13, STAC, SH3BGRL3, NEFM, ZNF467, CLCN1, KLK3, OR9G1, ADARB2, RSPO3, MAP2K3, LRRC4, TP53I11, SLC40A1, TTC21A, GRID1, NARF, CLEC2D, GOLGA6L2, SEC11A, SIGLEC12, PDGFC, GRM3, FAM185A, MCEMP1, FAM241A, DUSP2, KDM4B, MAEA, C19orf38, PIGN, ZNF66, SSBP2, DOT1L, DMXL2, SYN2, OR2A14, TSC22D3, PCDH15, MUC16, PTMS, NTNG1, TMIGD3, CD274, IL1RAPL1, ZBTB16, ACP3, PLBD1, EXD1, SMIM10, PIGL, KCNA4, FCN1, PSMA8, EIF5, DHRS7, VXN, SHISAL2B, BLOC1S6, GAPDH, IL6R, SRRM3, GREB1, CATSPER1, SLC4A3, DDX60, SLC13A1, TENM3, PKN1, ARHGEF40, COL23A1, TRIM43B, FXYD5, RNF44, TRAFD1, CCL18, PCDH11Y, SLC22A9, LGI2, SMAP2, FCHSD2, OR4Q3, GYG1, TLK1, PAK3, KIF3C, CEPT1, SCRT2, STON1-GTF2A1L, THEMIS2, PAM, KIF5C, CD93, IL17RA, WARS1, THBS2, ENO3, ARID3B, PCDH10, DTNB, MOBP, SPEGNB, SMOC2, DBNL, NR6A1, EPHB6, MBOAT7, IL10, SMG1, PDE10A, RGL4, MAML1, SCGB3A2, NLRP3, ARF1, STXBP5L, SKIDA1, SRF, LDB2, ADAP1, SPATA31F1, GRB10, TBPL2, AURKAIP1, GABRB2, CYSLTR1, FRMD4A, PCBP3, GPR132, ARRB2, GABRG2, ANKRD34A, USP10, GFRA2, MAST1, NOAZFP, GUCY2D, S1PR4, KCNK9, MYO1G, SIGLEC6, TULP1, CNTNAP3C, CLEC4F, AP3B2, STK32B, PXK, NTRK2, GNB2, ADGRL3, SLC7A11, DHTKD1, EFR3A, GABRG3, DDAH2, IL16, LAMTOR5, CFL1, CDKN2D, SLC15A1, PCDHB9, MFGE8, CADM3, COL9A1, IDO1, EGR3, SYN1, MMP25, VPS13D, TEK, SPATA2L, CHST13, GPA33, DEF8, KCNE3, S100A11, BMX, RNPEPL1, MLLT1, ESCO2, CDA, SYNE3, SLC17A7, LSP1, SLC30A10, IGSF1, RNF144B, ZNF611, GABRA4, KCNMB4, GPIHBP1, JPT1, PDGFB, OR2T33

Column: 41467_2021_25040_MOESM4_ESM.xlsx-S2b_COVID-ARDS_vs_No-ARDS-Name
Caption: by comparing TA gene expression between COVID-ARDS and Other-ARDS patients (Fig. 1a, Supplementary Fig. **2**)  Supplementary Data 2
Genes (1536): PIM1, THAP4, LTBP2, PSTPIP2, USP29, PIGA, PYURF, WAC, SLC71A1, KCTD9, NVL, SETDB2, PSG2, MPC1, NADK2, BSG, F8A2, GABRG2, VCP, GPATCH2, TOR3A, CCDC7, AMFR, TMEM164, ZFPM2, RCBTB1, TMEM94, RGS3, FN1, PUM1, KLF16, SLC48A1, CREBRF, ASPSCR1, DCAF6, RPS6KA2, ATG5, PRKCSH, H4C3, USP24, WDFY1, BICC1, PMEPA1, SELENON, PRR14L, RMDN1, TGFBR3, CHRNA7, UEVLD, ETV7, GBE1, SNRPA1, GBP1, PECAM1, BPGM, MARVELD1, PRRG3, WASHC3, PFKL, MYL10, RHOH, HSPH1, FCER1G, PRKAR2A, TEX22, LGR4, SERPINB13, BTN2A1, MOB3A, TRIM8, SMC4, USP28, SCYL1, CCNK, FIP1L1, RAB38, TIMM21, LRRCC1, SHLD2, NDUFB4, WDR47, TBL1XR1, PCCB, KIAA2013, SLCO2B1, RAB8B, RAB42, ABHD3, RPL32, MSR1, UBE2Q1, ARL13B, TBC1D10C, CYP1A1, TANK, UAP1L1, HK3, H2AC14, OSER1, TMT1A, RCHY1, CPTP, RAB22A, TIMM8B, HSPA9, GABPB1, SRRT, MSANTD4, ING3, PTPRG, UPF2, FAM204A, TGFBR1, AVL9, GPATCH4, ALDH2, SPATA2L, MBOAT7, CFAP20, ZBTB1, ALDH9A1, TRIM22, PATL1, MT-CO1, CD48, CTH, SLC25A13, AAGAB, MAP1LC3B, HLA-DOA, FGFR1OP2, ZNF207, SIGLEC12, SPART, QKI, TUBGCP6, C5AR2, STAT6, ASL, NAPRT, FBXO21, NEK4, H2BC7, PPEF2, TERB2, ADCK2, CHRNA5, CKAP2, ANO10, SAA2, NDUFA12, WASHC2C, FDX1, PDS5A, GPR137, GLOD4, TRIM5, ACO2, AKR1B10, POFUT3, CCDC186, ADGRA3, CDC34, TRAFD1, QSOX1, GCH1, MGRN1, TRPV2, WDR18, PDK4, TNFSF15, TOP1MT, CHURC1, DRAM1, IP6K2, UVSSA, TLDC2, METTL14, FMR1, TFIP11, HERC5, NAT10, CSNK1G3, DTNBP1, CSMD3, EXT2, AP1AR, JCHAIN, ABI1, CCL4, KCNMB1, LTF, SNX32, RAB2A, TRAF6, GTF2F1, MYO15B, CCN4, H4C9, STK11IP, USF3, RGS16, TMC8, HERC1, CLTA, SLC25A40, PSMD12, PEX2, SUV39H1, ANKHD1, SMARCD3, VILL, RRAGD, RALGAPB, TMEM214, CSGALNACT2, VPS13D, FAM174A, ZNF407, ZNF93, GNG2, ABCD4, CLCN4, PSMC4, MYL11, MICU1, TCP1, MRE11, UROD, TAGLN, ALDH16A1, SLC39A7, APOE, H2AC11, RNFT2, TRPM4, ACOT1, PLOD3, ZNF654, HSPA13, P2RY2, MYCBP, SLC17A5, ACSS3, ZNF467, FAM111A, RSAD1, SGSM2, ESD, SCARB2, MT-CO2, EXOC5, PRPF40A, TMEM123, MAPK7, HTRA1, DHX36, ARMC5, CXCR4, SEC22C, GPD2, TACR2, RPS6KA4, ZNRD2, MON2, ANKRD30BL, TLK1, NT5C3A, PSME1, FXN, PTRH1, CCNT2, ITFG2, NCR3LG1, ZBTB32, FNIP2, WASHC1, PSMB9, PLLP, HNRNPUL1, HS1BP3, OR10H5, EEF1D, CCND3, NUBP2, ABCG4, PCGF3, AP2A2, GGH, GPAT2, SLC12A5, RBM18, KY, ZNF585B, PDLIM5, RNH1, COPS4, MED13, POU2F1, UBXN6, TNS1, DHRSX, ANKRD12, MS4A3, MFAP1, PPP1R9B, PLEKHF2, NCOA5, SPARC, AKR1C2, PITPNB, TAGAP, TMEM234, CACNA1E, PTMS, GPAA1, H3C2, EIF3H, EEF2K, UPK1B, RPL26, INTS1, MICAL2, MROH6, PITPNM1, PPP1R12C, IKBKG, CECR2, VPS37C, ARL11, CIAO2A, HTR3B, WDR5B, CLEC11A, RFNG, PTOV1, EIF5, MRTFA, ARL8B, PCSK5, FGGY, KLRF1, SFR1, CHMP5, VTA1, DDX54, APOBR, HSBP1, FAM120B, AGGF1, RNPC3, P4HA2, XRN1, IFIT2, WTAP, ETNPPL, TMED3, ANKS3, MICOS10, SULT1C4, SORT1, EHBP1L1, DNAJC17, BLZF1, SLC7A8, HS3ST2, MNT, PHLDB3, H1-1, FCRL2, ZNF878, PHTF2, IFI44, FCRLA, PHF12, SIL1, SDSL, CAPN1, HYOU1, H3-7, CUTA, ARHGEF33, GPR107, MICU2, ZP2, PURB, H2BC5, FBXO39, LTN1, PTCH2, RNF220, IPO11, ZNF596, RGS14, CALCOCO1, MMP7, POR, GMEB1, WRN, CBLN2, PFKM, BTBD2, GOLGA6L2, LRRC4, YY1, KCTD17, TMEM37, B3GALT6, SLC28A2, SGK1, ASPN, ARRDC3, QSOX2, CLEC6A, ZNF446, ATF2, TACC3, SAP18, ZNF410, MAPKAP1, MTMR12, SLC8B1, ARL4A, PEX6, RNFT1, NUP58, NBR1, GZMB, TRIM38, PLCXD3, GPATCH11, HIP1R, CDR2, SCAMP3, ODF2, CHPT1, PSD4, TUBGCP2, GTF2IRD2B, CCT2, POTEI, CALHM6, STOX2, ARID5B, WWTR1, CSTF3, PATL2, BRAT1, SUCNR1, FN3K, FABP4, STAB1, BCKDHA, H4C8, PLSCR3, CHUK, CCDC126, PPP1R3C, SLAMF1, ASPHD2, WDR74, UHRF2, RAB7A, LRP1, GSAP, BCR, ATP6V1A, ZNF444, TYMP, TMPPE, H2BC8, RMDN3, SRP54, IFITM3, PIR, LPAR4, ATP13A2, NFXL1, C2CD4B, HMBOX1, PNKD, NR4A1, FAM219B, PLXNA2, CFAP410, TRIP11, GPR132, ATG101, BUD23, HMGCR, CA4, PHC1, CCL8, BCKDK, GUCY2C, ZBTB17, HBS1L, MXI1, FMC1-LUC7L2, IGLL5, CRTAM, WDR5, DHX9, CIRBP, WT1, GOLGA7, CCDC59, KLF10, RTL5, REX1BD, CACNA1D, SNTB1, DGKD, IQCF1, EPSTI1, PSTPIP1, ARL6IP5, PPP1R2, BBIP1, PTPRZ1, GOLGA1, ABCA2, MOB4, SNRPG, MMP25, BIRC6, PSMC2, EBNA1BP2, GBP3, PIGG, SLC20A1, TIPE1, FCGR1A, SNX16, ZFP92, TAB2, RAB12, ULK1, SLC17A9, TMED4, TMUB1, UTS2B, FRS2, PLA2G15, GBGT1, FNDC3A, NDC1, TOB2, GMPPB, TRAPPC8, SLC29A1, PARP9, COXFA4, SH3GLB1, HOXA2, ARL17A, ENTR1, KIFC1, ZNF547, IGSF1, MYOM2, LRRC70, MAEA, GGCX, C5orf58, WDR70, ZDHHC17, WNK4, MCM6, IFI44L, LACTB2, ARAP2, HDAC10, SLC23A2, CORO7, TMEM80, RNPEPL1, NFKBIL1, RUSF1, RNF141, PLTP, ATP6V0E1, ZFP91, PPM1F, TRPM7, GTF2E1, TMEM273, MTHFD2, CCDC93, EMX2, TOMM20, PEX5, APEH, ANGPTL4, PLEKHB2, HOXB13, ZNF300, CNTN1, SPPL2A, POU2AF1, TRPT1, SGPP1, RIPK2, MED16, SUCO, HAGHL, ZNF101, THOC7, COL7A1, DOK1, BCAS2, MIER1, RRN3, TSEN34, SGPP2, IFIT5, UQCRC2, IPCEF1, SLC16A3, LANCL2, EMC7, METRNL, TRPM6, HAUS7, UQCR10, POLR2B, GGNBP2, NCOA3, TRIM11, ATN1, LIMS2, APRT, TM2D1, AIM2, CENPM, SLC5A1, TMEM255A, OSGIN2, KRTAP4-16, CNTRL, TFEB, SUPV3L1, TYMS, PDZD7, DTX3L, APOL1, TASL, PLPPR2, PNISR, EIF3J, DENND1B, H4C13, ZBTB33, LAMTOR3, PPP4R3B, ZBED1, FFAR3, GGT1, COLGALT1, DCK, S1PR4, MBTD1, CD69, TRIM65, CLEC2D, SNX21, EXOSC1, RBMS3, SAP30, DEFA3, GAA, ZC3HAV1, GFRA2, G3BP2, KMT2D, RNPEP, LRRC41, FCHSD2, IRAG1, MLXIP, TCN2, SLC38A10, QTGAL, GOLGA6L7, ATP6V1H, ATP7A, TMEM250, ALDH3A2, NLRP1, MAB21L4, MAD1L1, VPS51, NDUFV2, RTCA, PHF6, PRKCA, SYPL1, OOSP3, SLC35F6, PROS1, EDC4, GSR, EPG5, TMEM140, H2AC25, STK11, SMU1, CCDC88B, USP34, SIRPB2, VPS33B, SULT1A1, RAMP3, RPL15, RAB1A, RBM42, NPIPB11, CANT1, PHLDB1, H2AC7, SCCPDH, DNAJC7, CD4, H2BC3, PIEZO1, MANBA, SDE2, DDRGK1, HTATSF1, BLVRA, SERTAD2, RNF185, TGS1, CFD, RGN, SGMS2, NKIRAS1, RAP1A, TSLIG1, KCNJ6, UBAP2L, DCTN1, NBN, SMCR8, CCNL1, PCOLCE, SLC25A30, MGP, ACAP1, NAA40, RMND5B, DMBT1, KLHL28, REXO4, ATRX, MAML2, CYB5R3, GMDS, OPTN, SSR1, PIP5K1B, ZFAND5, TNC, CD276, PSMC3, ZNF283, SMTNL1, UPK1A, CCNDBP1, GPR68, RAB21, UXS1, AP1B1, CHLSN, FAM151B, FERMT2, FAS, ENPP1, TAOK3, CYP4B1, STARD6, N4BP2L2, MED28, TBC1D15, BOLA2-SMG1P6, AKR1C4, NRBP1, PHF11, FAM9A, CACTIN, TANC2, EFNA4, ZNF57, EAPP, CSMD1, RPL3, ZNF219, ARL5B, HIF1A, PLPBP, WDR12, RIC8B, CEPT1, ARL5A, SRRD, DUSP3, HABP4, NR5A2, CEP104, PSMA4, EIF4A2, ARL15, RHOT2, PLOD1, XPO5, SIGLEC11, ADK, CCR1, CORO1A, GABRA1, NSMCE2, WARS1, FBXO30, CREB1, ELAVL3, CROCC, PSMA2, DIAPH2, MORC3, PTAR1, DYNC2LI1, THAP1, BCL7C, SSTR3, DEF6, PIGQ, ENSA, SCPEP1, RMC1, NAA50, XPO7, METTL1, DNAJC27, GXYLT1, ZNF366, METTL23, TSHZ1, PRKCQ, SPR, H4C6, CPSF1, IFT74, TOR4A, HEATR3, DDX46, ESRRA, ADTRP, TNFSF12, PSMA5, DPP3, NBPF1, HDGFL2, SLC17A7, ZNF587B, EGLN3, MEGF6, PMS2, RIC8A, CIRSR, STAM2, RNF130, FCGRT, MPRIP, RRBP1, ATCAY, UVRAG, ZBED6, ARHGEF40, ITSN1, TAF5, APP, PDS5B, ZNF550, TSSC4, BOC, PSMA3, TXN2, CWC15, LRWD1, KCNMA1, LRRC27, ZBTB6, UPF3A, RCN3, ZC3H12C, MTMR10, EMSY, COA5, SYNE3, CLCF1, GTF2B, SLX9, TAP1, PLEKHM3, SLAMF7, ACOT2, IL17RA, COPS2, ITFG1, PHKB, FAAP20, COX18, NOP53, NFE2L1, CXCL10, ZCCHC7, PTTG2, SLC22A9, COXFA4L3, THUMPD3, ZMYM5, HINT3, NOL3, GAPT, DHX38, STXBP3, SIDT2, PPID, KDELR3, PPP2R5C, H2AC16, COX7A2L, NDUFS6, DPPA4, RAB11B, CALM3, SF3B2, ATP2A3, CHMP6, PCM1, ZNF737, CERT1, NUDT22, TAB3, H4C11, RNF170, CCNYL1, COL1A2, NECTIN1, TIFA, AKT1, GIGYF1, GABARAPL2, SDF4, BIRC5, ZNF264, FZD7, GRIK1, RIT1, SSC5D, LIMS1, RIMBP3C, ZBTB43, RELCH, NDUFS8, SPSB3, SGSM3, PGP, IQCE, TBC1D8, FBXO44, LTAP1, SCYL2, PEX11G, FLII, PIGF, HTRA3, COMMD4, HVCN1, IRGQ, BMP8B, SASS6, MED1, CES1, KAZN, CEP63, ERF, MT1G, CAPRIN2, SAMD9, SPRED1, LGSN, SCRIB, MT-ATP8, CKS2, PANK2, ZNF385B, OLFM2, GDPD1, SBF2, M6PR, FGF10, SH3TC1, LGI4, ZBTB24, PRDM15, PLPP3, PRELID3B, UBALD1, OSBPL8, TLNRD1, SCGB3A2, TARDBP, CLIC4, ACAA1, PALS1, RLF, DENND4A, PCDHGC4, PPAN, SLC52A2, GAD2, PDZD9, ARHGEF1, CAVIN4, PRRC2A, BCORL1, CLPX, RXRA, UBE2K, DDI2, HBP1, PRR29, UBTD2, HHLA1, PAK4, HPS3, ZNF677, MRPS5, ATP6V1C1, INO80D, MEIS2, DLGAP5, CBY1, UBE2E1, NEIL3, LAMTOR4, MLLT1, ACOT9, POLE4, DEFB115, ISOC1, OXA1L, SLK, ZNF583, C19orf25, STAT1, ELP2, FBLN5, PEPD, DENND1C, SCAF1, CDH8, TMEM126B, UBE2V1, DLX6, TIA1, GFER, BIRC3, PPHLN1, DHX16, ART3, TRAPPC13, OS9, CERS5, FBXL15, EIF1B, NKG7, ZNF324B, OSCAR, C8orf82, TMEM216, JDP2, COL9A2, LTB4R, TRIM28, TMEM169, SNX10, CLEC10A, VPS26A, LAMA2, OR2A5, UQCRB, GCHFR, XTBD1, SP140, SCD, ARL6IP4, RABGGTA, SCAF11, KIF3C, EIF4G1, CYB5R4, MLIP, SMG1, UBE2A, AOC3, PAG1, H2BC21, FHOD3, FARSA, MKRN2, SMARCA5, PTP4A1, LYRM9, CLEC18B, AQR, ZNF354B, CEACAM6, FNIP1, CDC5L, BAIAP3, CMTM7, UBAP2, SUPT4H1, UBE2L6, CASTOR2, ZNF500, KIAA0319L, CDS2, ID2, LRP10, SLAIN2, PROCR, CD58, ZNF343, UBE2B, ZNF563, PPP6R3, C1QC, ZPR1, CLC, ZNF365, ZNF540, ARFGAP1, CHD9, GGCT, ZNF433, HACL2, VARS1, MS4A6E, ALDOB, GEMIN2, TMEM60, CAPN15, PRMT2, CCDC28A, ADAP1, CEACAM1, GBP5, MRPL4, CNFN, CAB39L, TP53I11, POLR2F, SRSF4, STAP1, RPL28, TTC1, MAP2K1, SART1, METTL22, CCNJL, POFUT4, SLC11A1, LMNA, ARRDC1, MAGI3, ZNF286A, ZBTB46, ASZ1, PADI4, PLXNB2, VCPIP1, ZFR, SFXN3, HNRNPLL, CNOT6L, SUZ12, MAPRE2, MARK3, PIK3R2, PDP2, ACTR10, CHST13, ALPK3, H2BC6, VSTM1, DDHD1, RFC3, BTBD9, RPS19BP1, APOD, ACKR2, H2BC9, ANKFY1, TSPAN7, DCAF13, CERS4, ZNF180, EMC10, CDK18, FAM193B, LMTK1, IL4R, H2AC12, GALNS, TSPAN4, CPE, NIFK, VPS53, ZC3H7A, DHRS4, C3orf38, NRAS, PWP2, LRP8, H2BC17, DNAJC28, VAMP3, ARHGAP4, ZNF580, EIF2AK2, NUP43, CSF1R, E2F3, OR11G2, GLB1, MAP3K7, NT5C, TRIM21, UBL4A, D2HGDH, R3HCC1L, ATP6V1E1, DOK2, BANF1, ADISSP, IDE, DUSP28, ERN1, NBPF3, RGS1, MED25, KDM5A, ATP5F1C, TRADD, ROR1, H2AC6, PSMA6, MROH7, PRDM4, SLC5A6, IDO1, TENT4B, FBXL12, P2RY14, C3orf49, EPN1, GATD1, TNFRSF10B, ERBIN, FRMD8, NUPR1, GOLGA6L22, TCP11L1, WDR13, SPRYD3, ZBTB2, THBD, AK2, DEFA1B, CD81, HIGD1C, NT5C2, H2AC4, TCN1, UNC13D, DTNB, C11orf58, ZC3H11A, LY9, MITD1, AIF1L, STK32C, MYO1D, SEC13, C1QB, CHTF18, EXOC1, ABRACL, LAMP2, PCLAF, CRISP3, IFIT3, TMC1, EIF4E1B, FKBP8, H3C11, TTYH3, SLC26A6, HSD11B1L, DENND2D, FBXO45, BRF1, LRRK1, CCR2, EPB41, ZNF816-ZNF321P, TERF1, PLAU, TBL3, STK25, POU6F1, CA13, RETREG3, RHEB, C9orf85, PGLS, SIPA1, GZF1, NFATC4, SIAH2, STN1, ACAT2, DLL4, DPH2, TBK1, PLEC, TRDMT1, RNF103-CHMP3, AP2M1, CHAMP1, TMEM50A, MT-ATP6, PIK3AP1, TELO2, DUSP22, ST3GAL6, ANP32E, NPEPL1, DMXL2, MIB2, DDX3Y, UPF1, PPP6C, FAM131A, TENT5A, AADAT, TRIM69, SGTB, CDKN3, NFE2L3, RAMAC, AXL, FGD5, RO60, CYTH2, GTF3C6, RAN, MRPS15, CEACAM5, EIF2S3, ZNF439, H2AL3, NOP9, CRLF1, H4C4, DMAC2, GPR174, VRK1, RNF13, STARD3NL, ATP6V1B2, TBC1D10B, POMK, PLIN3, TMEM131, ATAT1, NIPSNAP1, TNFAIP8, RPRD1A, FAM91A1, NUDT14, PPIP5K1, STRN4, FAM53C, GNG5, ZNF117, SLC7A11, XPO1, SQOR, KDM4B, MAT2B, TAF15, JAKMIP2, TAF9, TDRD7, LACTB, SORBS3, SH2D1A, GRHPR, AFAP1L1, L3MBTL2, CHMP1A, RIMOC1, TRIM33, PTGER4, ATP6V1D, H1-5, PLG, SLC25A27, PIH1D1, MFNG, SCN5A, CD83, ANKHD1-EIF4EBP3, ANAPC13, ZNF276, EPDR1, STK26, PARP14, INSIG2, PRG2, H2AC8, TOMM5, PWWP3A, LYSET, RIGI, DEFA4, HNRNPA0, TPGS1, PXN, GET3, DKK3, TMEM170A, DDX60, SNRPD1, MRPL44, AMDHD1, APOL3, CCRL2, HCFC1R1, H1-2, DCXR, MED22, CASP1, PLD3, DNASE1L1, CENPO, RNF187, PTPN22, RBM26, C10orf90, MMADHC, PLK2, AIMP1, RSAD2, PIGL, CLEC4C, SEC22B, SLC12A9, LYSMD2, RFXAP, TNFRSF12A, ZMYM2, HDAC7, TTN, CYBB, ORC3, CARD9, NXT2, TNKS2, H2BC12, MIMS1, CCDC82, MOBP, MCM3AP, CYREN, COQ8A, CDC42SE2, ZNF646, RNF40, NISCH, SERPINE3, SNTG1, PPWD1, ZFYVE16, RAD51C, RMI2, C1orf52, FARP2, SPDL1, LRRC40, ZNF660, ERP44, NPC2, WASHC2A, SNAPC1, PRKDC, DNAJB2, SLC4A2, TFEC, DDX41, PNPLA2, PSMB8, HSPA14, PIWIL4, ASAH1, SELENOT, TMEM38B, DEF8, TNRC18, HPS6, PPP6R1, PTPN23, TRAPPC5, JRK, AP2S1, B2M, CCL3, IFI16, TRPC1, TBC1D7, CPAMD8, IFIH1
